Paper: PMC9476703
Gene lists read by software from the paper's tables and supplementary files (Rummagene). Names were converted to human gene symbols, whatever the organism studied; row order is not kept.

Column: mmc1.docx-2-41_SEN-IS_genes_1
Caption: Supplementary data 1
Genes (20): CASP8, CXCR3, CCL27, CCR1, CD86, OSM, IGFBP2, LCN2, PI3, SERPINB3, TNFSF9, DUSP1, DEFB1, MMP8, CD44, SERPINB4, IL18, TPSAB1, TLR8, CXCL14

Column: mmc1.docx-2-41_SEN-IS_genes_3
Caption: Supplementary data 1
Genes (18): GLB1, HSPB1, IGFBP6, KRT2, DDIT3, FLG, PIR, VEGFA, HSP90AA1, PSMD12, NRG1, CCN2, KRT4, MMP10, STOML2, CTSS, KRT10, KIF2C

Column: mmc1.docx-2-24_Redox_detox_ARE_genes
Caption: Supplementary data 1
Genes (23): GSTP1, AHR, S100A8, NQO1, ING1, G6PD, CYP1A1, NQO2, TXNRD1, GCLC, TXN, GSS, PRDX6, AKR1B10, AKR1C2, CYP1B1, HMOX1, SLC7A11, GSR, UGT1A1, UGT1A6, SOD1, FABP4
